Source: Rummagene, which extracts columns of genes from supplementary tables. Genes are given as human symbols even where the study used another organism, and not in the table's order.

Genes (213): H4C14 NUP155 NUP35 THRA H4C9 H4C8 CTNNB1 H4C4 PIAS3 PHC3 NUP58 ARNT H4C2 NR3C1 MTA1 EID3 FSCB RARA NOP58 NPM1 NSMCE2 DAXX IFIH1 CAPN3 PHC2 BIRC5 SMC1A NUP62 NUP50 CBX4 TOPORS SCMH1 SENP2 NUP107 NUP214 MUL1 CBX8 PIAS2 POM121 NUP205 TPR DNMT1 TRIM28 TDG PPARGC1A STX1A ZBED1 TP53BP1 IKBKG SATB1 SENP5 KIAA1586 CETN2 BLM NCOA1 PGR UBE2I MAGEA2 THRB NFKB2 NRIP1 NR1H2 SUMO3 RORA EGR2 NUP98 MRTFA SEC13 EGR1 NR3C2 PPARG MAGEA2B RPA1 PML NR5A2 PIAS4 H4C15 SENP1 H4C5 H4C1 POM121C STAG1 SEH1L BRCA1 H4C13 GNL3 PPARA DNMT3B DDX17 NUP37 HERC2 ZNF350 AURKA NUP85 L3MBTL2 RAD52 RING1 HDAC7 SENP6 ING2 NCOR2 SMC3 HDAC4 TFAP2C EYA1 NUP88 RANGAP1 STAG2 TRPM4 NR1H4 TFAP2A NR4A2 SUMO1 BCL11A TOLLIP MDC1 XRCC4 H4C11 UHRF2 PARP1 RNF212 SUMO2 NUP54 CHD3 RWDD3 XPC DDX5 EP300 HIPK2 TRIM27 NUP210 NUP160 TOP1 RNF2 BMI1 RAE1 ZMIZ1 INCENP NDC1 UBA2 PARK7 NUP43 PHC1 SUZ12 H4C3 NR2C1 NSMCE1 MBD1 SP3 RASD2 RNF212B SAE1 HIC1 CDKN2A MITF SP100 H4C12 SMC5 VDR HNRNPK SAFB NCOA2 AR RNF168 GNL3L PCGF2 CTBP1 RANBP2 CDCA8 SUMO4 HNRNPC RAD21 NUP42 HDAC1 TP53 MDM2 NR1I2 VHL NSMCE3 NR5A1 TFAP2B NUP153 SMC6 HMG20B HDAC2 NUP188 WRN AURKB IKBKE CBX2 NUP133 RELA ZNF451 DNMT3A NR1H3 H4C6 CREBBP FOXL2 SIN3A AAAS ESR1 PIAS1 ZBTB35 PCNA RXRA NFKBIA NUP93 CBX5 NSMCE4A SATB2 TOP2A HMG20A TOP2B
Column: 12672_2025_2614_MOESM2_ESM.xlsx-Table8_GeneList_SUMOylation-Table_S1_The_216_SUMOylation-regulated_genes

Genes (46): AR EYA1 H4C1 NR5A1 TFAP2B PGR TFAP2A H4C4 NUP210 NR3C2 NOP58 NUP58 H4C2 PCNA NUP155 NPM1 NR1H4 H4C5 CBX8 GNL3L BIRC5 BRCA1 FOXL2 RXRA CBX2 THRB AURKA RASD2 TOP2A CDCA8 PPARGC1A CDKN2A TRPM4 NR3C1 H4C3 RAE1 DNMT3B VDR NR5A2 SUMO4 H4C13 GNL3 CBX4 AURKB BLM STX1A
Column: 12672_2025_2614_MOESM3_ESM.csv--Table_S2_Differential_SUMOylation-regulated_genes_expression_between_tumor_and_normal_tissues

Paper: PMC12092877
